Paper: PMC2820878
Gene lists read by software from the paper's tables and supplementary files (Rummagene). Names were converted to human gene symbols, whatever the organism studied; row order is not kept.

Column: v1.xml-Table_1-Gene
Genes (6): DEFA1 DEFA3 DEFA4 DEFB1 DEFB103A DEFB104A
